Paper: PMC2206335
Gene lists read by software from the paper's tables and supplementary files (Rummagene). Names were converted to human gene symbols, whatever the organism studied; row order is not kept.

Column: ar2217.nxml--Gene_symbol
Caption: in the respective group. Marginal differences were excluded by considering only scores higher than 0.**4**  GSEA scores of differentially regulated genes of the TGF-β pathwayTGFB2SKILTGFB1ZFYVE9CREBBPTGIF2TGFB3LTBP1LTBP2TGFBR1THBS1
Genes (11): CREBBP LTBP1 LTBP2 SKIL TGFB1 TGFB2 TGFB3 TGFBR1 TGIF2 THBS1 ZFYVE9
